Paper: PMC9703941
Source: Rummagene, which extracts columns of genes from supplementary tables. Genes are given as human symbols even where the study used another organism, and not in the table's order.

Column: supplementary_table_4_ddac158.xlsx-LD-Unnamed_11
Caption: and Methods‚ revealed genome-wide significant associations (P < 5 × 10−8; Table 2 and **Supplementary Material, Table S3**)  Click here for additional data file
Genes (5): IFNAR2, DPP9, LZTFL1, ABO, TYK2

Column: supplementary_table_9_ddac158.xlsx-List_of_markers-Nearest_Gene; supplementary_table_8_ddac158.xlsx-List_of_markers-Nearest_Gene
Caption: Results of these analyses are shown in Figure 1, Supplementary Material, Tables S8 and **S9**  Click here for additional data file
Genes (9): SLC6A20, FOXP4, LZTFL1, TMEM65, DPP9, ABO, IFNAR2, TYK2, MAPT

Column: supplementary_table_21_ddac158.xlsx-Sheet_1-Unnamed_4; supplementary_table_21_ddac158.xlsx-Sheet_1-Unnamed_6
Caption: used. A complete list of candidate protein-coding genes from both loci is provided in **Supplementary Material, Table S21**  Click here for additional data file
Genes (20): ARL17B, CRHR1, FMNL1, KCNC3, KANSL1, DCAKD, LRRC37A2, NR1H2, PLEKHM1, NAPSA, SPPL2C, STH, WNT3, NSF, MAPT, ARHGAP27, ARL17A, LINC02210-CRHR1, LRRC37A, NMT1

Column: supplementary_table_12_ddac158.xlsx-GTEx_sQTLs_chr17invers-Unnamed_1
Caption: association with the target, for 36 (eQTL) and 15 (sQTL) genes, respectively (Fig. 3A, **Supplementary Material, Table S12**)  Click here for additional data file
Genes (9): LRRC37A, CRHR1, ARHGAP27, ARL17A, PLEKHM1, MAPT, NSF, LRRC37A2, KANSL1

Column: supplementary_table_3_ddac158.xlsx-META_ANALYSIS-Unnamed_22
Caption: of patients and controls included in our analyses are shown in Table 1 and **Supplementary Material, Table S2**  Click here for additional data file
Genes (14): MAPT, PCDH7, CPD, TTC7B, DST, FREM1, LZTFL1, PTPRM, IFNAR2, TYK2, ABO, OLFM4, DPP9, CFAP61

Column: supplementary_table_6_ddac158.xlsx-META_ANALYSIS-Unnamed_17
Caption: = 0.84–0.92 over rs8065800 from the main analysis (Supplementary Material, Tables S3, S4 and **S6**)  Click here for additional data file
Genes (10): OAS3, HLA-DPB1, IFNAR2, LZTFL1, DPP9, FOXP4, TYK2, OAS1, KANSL1, ABO
